Gene lists read by software from the paper's tables and supplementary files (Rummagene). Names were converted to human gene symbols, whatever the organism studied; row order is not kept.

Genes (15): CHAT, COL13A1, LAMA5, LAMB2, LRP4, MYO9A, PLEC, PREPL, PURA, RAPSN, SLC18A3, SLC25A1, SLC5A7, SYT2, UNC13A
Column: coneu-37-493.nxml-Table_2-Gene

Paper: PMC11377046
